Paper: PMC11327922
Gene lists read by software from the paper's tables and supplementary files (Rummagene). Names were converted to human gene symbols, whatever the organism studied; row order is not kept.

Column: pgae327.nxml-Table_3-Immunomodulators
Genes (22): TNFRSF1A, SPP1, IL27, TNFSF13B, TNFSF12, BGLAP, IL6ST, CCL3, CHI3L1, IL11, IL26, CXCL9, IL10, CCL4, TNFRSF8, CD40LG, IL22, TNFRSF1B, CXCL10, IL6R, IL15, IL34
